Paper: PMC6288258
Source: Rummagene, which extracts columns of genes from supplementary tables. Genes are given as human symbols even where the study used another organism, and not in the table's order.

Column: fgene-09-00577.nxml--Gene
Caption: extracted following to the standard protocol of chloroform method. The tissue was ground and **1**  Primers used for RT-PCRnamePRRX1MYODMYOGMYHCGAPDH
Genes (5): GAPDH, MYH6, MYOD1, MYOG, PRRX1

Column: Table_1.docx-0-Gene_Symbol
Caption: 131 genes were predicted and the top 10 scored genes were listed (Supplementary Table **S1**)  Top 10 target gene scores for gga-mir-133a-3p as predicted using the miRNA target prediction and functional annotations miRDB tool (URL: http://www.mirdb.org/)  Click here for additional data file
Genes (9): AKAP9, CELF4, CYB5B, DDX3X, PPP4R3A, PPP4R3B, PREX1, PRRX1, PTBP2
